Paper: PMC7557101 (part 2 of 2)
Source: Rummagene, which extracts columns of genes from supplementary tables. Genes are given as human symbols even where the study used another organism, and not in the table's order.

Column: 12944_2020_1390_MOESM1_ESM.xlsx-detail-Unnamed_41
Caption: lipid-specific keywords (fatty acyls, glycerolipids, glycerophospholipids, sphingolipids, sterol lipids, prenol lipids, saccharolipids, and polyketides), 2**1**  Additional file 1:
Genes (18): ACOT6, AGPAT3, AGPS, ALDH7A1, AQP7, CBR3, CD36, ETNK2, GPD1, LPCAT4, MBOAT2, PLA2G3, PLIN1, PLPP2, PRKAB2, SCD, TSPO, UGT1A4

Column: 12944_2020_1390_MOESM1_ESM.xlsx-detail-Unnamed_42
Caption: lipid-specific keywords (fatty acyls, glycerolipids, glycerophospholipids, sphingolipids, sterol lipids, prenol lipids, saccharolipids, and polyketides), 2**1**  Additional file 1:
Genes (18): ACOT7, ACOX1, AGPAT4, ELOVL6, ETNPPL, GPD2, LPGAT1, MGLL, MIX23, PLA2G1B, PLPP3, PRKACA, PRKAG1, SCARB1, SELENOI, SLC27A1, UGT1A1, VDAC1

Column: 12944_2020_1390_MOESM1_ESM.xlsx-detail-Unnamed_43
Caption: lipid-specific keywords (fatty acyls, glycerolipids, glycerophospholipids, sphingolipids, sterol lipids, prenol lipids, saccharolipids, and polyketides), 2**1**  Additional file 1:
Genes (17): ACOT8, ACSL5, AKR1B10, CD1D, FIG4, LPL, LYPLA1, PLA2G2A, PLA2G4C, PLA2G4D, PLPP1, PRKACB, PRKCQ, SCD5, SPHK1, UGT1A3, VDAC2

Column: 12944_2020_1390_MOESM1_ESM.xlsx-detail-Unnamed_44
Caption: lipid-specific keywords (fatty acyls, glycerolipids, glycerophospholipids, sphingolipids, sterol lipids, prenol lipids, saccharolipids, and polyketides), 2**1**  Additional file 1:
Genes (16): ACOT9, ACSBG2, CD36, GDE1, LYPLA2, MAPK8, ME1, PLA2G2E, PLA2G4A, PLPP1, PLPP2, PNPLA2, PRKACG, SGPL1, UGT2A2, VDAC3

Column: 12944_2020_1390_MOESM1_ESM.xlsx-detail-Unnamed_45
Caption: lipid-specific keywords (fatty acyls, glycerolipids, glycerophospholipids, sphingolipids, sterol lipids, prenol lipids, saccharolipids, and polyketides), 2**1**  Additional file 1:
Genes (16): ACOX1, ACOX3, CEL, CERS5, GDPD1, GPAM, MAPK9, MBOAT1, MMP1, PLA2G5, PLPP2, PLPP3, PNPLA7, PRKG1, SOAT2, SRD5A1

Column: 12944_2020_1390_MOESM1_ESM.xlsx-detail-Unnamed_46
Caption: lipid-specific keywords (fatty acyls, glycerolipids, glycerophospholipids, sphingolipids, sterol lipids, prenol lipids, saccharolipids, and polyketides), 2**1**  Additional file 1:
Genes (16): ABCB11, ACOX2, B4GALT6, CIDEA, GDPD3, HACD1, LPIN3, MAPK10, MBOAT2, PLA2G2C, PLIN5, PLPP3, PNLIP, PRKG2, PTGDS, SRD5A2

Column: 12944_2020_1390_MOESM1_ESM.xlsx-detail-Unnamed_47
Caption: lipid-specific keywords (fatty acyls, glycerolipids, glycerophospholipids, sphingolipids, sterol lipids, prenol lipids, saccharolipids, and polyketides), 2**1**  Additional file 1:
Genes (16): ACOX3, AKR1D1, CPOX, GAL3ST1, GDPD5, JMJD7-PLA2G4B, LCAT, MBOAT7, MOGAT2, OLR1, PNLIPRP1, PNPLA2, PPT2, PTGIS, PTPN11, VAPB

Column: 12944_2020_1390_MOESM1_ESM.xlsx-detail-Unnamed_48
Caption: lipid-specific keywords (fatty acyls, glycerolipids, glycerophospholipids, sphingolipids, sterol lipids, prenol lipids, saccharolipids, and polyketides), 2**1**  Additional file 1:
Genes (16): ACHE, ACOX1, ACOXL, CPT1A, FADS2, G6PC2, GAL3ST1, GNPAT, PCYT1A, PNLIPRP2, PNPLA3, PTGER3, PTGS1, SPTLC2, SULT1E1, VAPA

Column: 12944_2020_1390_MOESM1_ESM.xlsx-detail-Unnamed_49
Caption: lipid-specific keywords (fatty acyls, glycerolipids, glycerophospholipids, sphingolipids, sterol lipids, prenol lipids, saccharolipids, and polyketides), 2**1**  Additional file 1:
Genes (14): ACP6, CPT2, GPAM, LIPG, PCK1, PCYT1B, PLA2G3, PLPP5, PNPLA3, PTGS1, PTGS2, RELA, SULT2B1, TECR

Column: 12944_2020_1390_MOESM1_ESM.xlsx-detail-Unnamed_50
Caption: lipid-specific keywords (fatty acyls, glycerolipids, glycerophospholipids, sphingolipids, sterol lipids, prenol lipids, saccharolipids, and polyketides), 2**1**  Additional file 1:
Genes (13): ACSBG1, CD36, CRAT, DGAT2, GPAT2, PCK2, PCYT1A, PCYT2, PLA2G2F, PTGS2, RXRA, TKFC, UGT2B4

Column: 12944_2020_1390_MOESM1_ESM.xlsx-detail-Unnamed_51
Caption: lipid-specific keywords (fatty acyls, glycerolipids, glycerophospholipids, sphingolipids, sterol lipids, prenol lipids, saccharolipids, and polyketides), 2**1**  Additional file 1:
Genes (11): ACSBG2, ANGPTL4, CRYZ, GPAT3, PEMT, PLA2G1B, RXRB, SCARB1, TBXAS1, TSHB, UGT2B7

Column: 12944_2020_1390_MOESM1_ESM.xlsx-detail-Unnamed_52
Caption: lipid-specific keywords (fatty acyls, glycerolipids, glycerophospholipids, sphingolipids, sterol lipids, prenol lipids, saccharolipids, and polyketides), 2**1**  Additional file 1:
Genes (11): ACSF2, CYP1A1, GPAT4, LIPF, PDPK1, PGS1, PLA2G2A, PTGES2, RXRG, TSHR, UGT2B10

Column: 12944_2020_1390_MOESM1_ESM.xlsx-detail-Unnamed_53
Caption: lipid-specific keywords (fatty acyls, glycerolipids, glycerophospholipids, sphingolipids, sterol lipids, prenol lipids, saccharolipids, and polyketides), 2**1**  Additional file 1:
Genes (11): ACSF3, ACSL5, CYP4A11, DGKZ, GPCPD1, IRS4, PHOSPHO1, PLA2G12A, PLA2G4A, SLC2A1, UGT2B15

Column: 12944_2020_1390_MOESM1_ESM.xlsx-detail-Unnamed_54
Caption: lipid-specific keywords (fatty acyls, glycerolipids, glycerophospholipids, sphingolipids, sterol lipids, prenol lipids, saccharolipids, and polyketides), 2**1**  Additional file 1:
Genes (11): ACSL1, CYP4A22, DGKE, GPD1, PIK3R3, PISD, PLA2G5, PLA2G6, PLIN1, SLC2A4, UGT2B17

Column: 12944_2020_1390_MOESM1_ESM.xlsx-detail-Unnamed_55
Caption: lipid-specific keywords (fatty acyls, glycerolipids, glycerophospholipids, sphingolipids, sterol lipids, prenol lipids, saccharolipids, and polyketides), 2**1**  Additional file 1:
Genes (10): ACSL3, D2HGDH, DGKD, GPD1L, HSD17B8, IRS2, PLA2G10, PLD1, PLTP, STAT3

Column: 12944_2020_1390_MOESM1_ESM.xlsx-detail-Unnamed_56
Caption: lipid-specific keywords (fatty acyls, glycerolipids, glycerophospholipids, sphingolipids, sterol lipids, prenol lipids, saccharolipids, and polyketides), 2**1**  Additional file 1:
Genes (10): ACSL4, DECR1, GPD2, PLA2G12A, PLA2G12B, PLD2, PLPP1, PPARA, SRD5A3, STK11

Column: 12944_2020_1390_MOESM1_ESM.xlsx-detail-Unnamed_57
Caption: lipid-specific keywords (fatty acyls, glycerolipids, glycerophospholipids, sphingolipids, sterol lipids, prenol lipids, saccharolipids, and polyketides), 2**1**  Additional file 1:
Genes (10): ACSL5, CRLS1, CYP4F2, DHCR24, HADHA, PLA2G12B, PLPP2, PPARD, TNF, UGT2A3

Column: 12944_2020_1390_MOESM1_ESM.xlsx-detail-Unnamed_58
Caption: lipid-specific keywords (fatty acyls, glycerolipids, glycerophospholipids, sphingolipids, sterol lipids, prenol lipids, saccharolipids, and polyketides), 2**1**  Additional file 1:
Genes (10): ACSL6, DLD, HADHB, HSD17B6, LPCAT2, PLA2G15, PLA2G4C, PLPP3, PPARG, TNFRSF1A

Column: 12944_2020_1390_MOESM1_ESM.xlsx-detail-Unnamed_59
Caption: lipid-specific keywords (fatty acyls, glycerolipids, glycerophospholipids, sphingolipids, sterol lipids, prenol lipids, saccharolipids, and polyketides), 2**1**  Additional file 1:
Genes (9): ACSM3, AKR1C3, DGAT1, DLST, ETNK2, INPP4A, PLA2G1B, RXRA, TNFRSF1B

Column: 12944_2020_1390_MOESM1_ESM.xlsx-detail-Unnamed_60
Caption: lipid-specific keywords (fatty acyls, glycerolipids, glycerophospholipids, sphingolipids, sterol lipids, prenol lipids, saccharolipids, and polyketides), 2**1**  Additional file 1:
Genes (10): ACSM6, AGPAT5, CYP7B1, DGKI, ECH1, INPP4B, JMJD7-PLA2G4B, PLA2G2A, RXRB, TRAF2

Column: 12944_2020_1390_MOESM1_ESM.xlsx-detail-Unnamed_61
Caption: lipid-specific keywords (fatty acyls, glycerolipids, glycerophospholipids, sphingolipids, sterol lipids, prenol lipids, saccharolipids, and polyketides), 2**1**  Additional file 1:
Genes (9): ACSS3, ADIPOR2, CBR1, ECHS1, ETNK1, INPP5D, LIPG, PLA2G2C, RXRG

Column: 12944_2020_1390_MOESM1_ESM.xlsx-detail-Unnamed_62
Caption: lipid-specific keywords (fatty acyls, glycerolipids, glycerophospholipids, sphingolipids, sterol lipids, prenol lipids, saccharolipids, and polyketides), 2**1**  Additional file 1:
Genes (9): ACSBG2, AGK, CBR3, ECI1, GPCPD1, INPP5E, LPIN2, PLA2G2D, SCD

Column: 12944_2020_1390_MOESM1_ESM.xlsx-detail-Unnamed_63
Caption: lipid-specific keywords (fatty acyls, glycerolipids, glycerophospholipids, sphingolipids, sterol lipids, prenol lipids, saccharolipids, and polyketides), 2**1**  Additional file 1:
Genes (8): AGMO, AGPAT3, ECI2, INPP5F, IRS4, PLA2G2E, PTGES, SCP2

Column: 12944_2020_1390_MOESM1_ESM.xlsx-detail-Unnamed_64
Caption: lipid-specific keywords (fatty acyls, glycerolipids, glycerophospholipids, sphingolipids, sterol lipids, prenol lipids, saccharolipids, and polyketides), 2**1**  Additional file 1:
Genes (7): AGPAT1, AGPAT4, EHHADH, IKBKG, INPP5J, PLA2G2F, PLIN4

Column: 12944_2020_1390_MOESM1_ESM.xlsx-detail-Unnamed_65
Caption: lipid-specific keywords (fatty acyls, glycerolipids, glycerophospholipids, sphingolipids, sterol lipids, prenol lipids, saccharolipids, and polyketides), 2**1**  Additional file 1:
Genes (7): ADPRM, AGPAT2, ELOVL5, INPP5K, IRS2, PLA2G3, UBC

Column: 12944_2020_1390_MOESM1_ESM.xlsx-detail-Unnamed_66
Caption: lipid-specific keywords (fatty acyls, glycerolipids, glycerophospholipids, sphingolipids, sterol lipids, prenol lipids, saccharolipids, and polyketides), 2**1**  Additional file 1:
Genes (7): AGPAT3, CHPT1, ENO2, INPPL1, PLA2G4A, TRADD, UCP1

Column: 12944_2020_1390_MOESM1_ESM.xlsx-detail-Unnamed_67
Caption: lipid-specific keywords (fatty acyls, glycerolipids, glycerophospholipids, sphingolipids, sterol lipids, prenol lipids, saccharolipids, and polyketides), 2**1**  Additional file 1:
Genes (7): AGPAT4, ENO3, GPAM, LCLAT1, PLA2G4B, SCD5, SOCS3

Column: 12944_2020_1390_MOESM1_ESM.xlsx-detail-Unnamed_68
Caption: lipid-specific keywords (fatty acyls, glycerolipids, glycerophospholipids, sphingolipids, sterol lipids, prenol lipids, saccharolipids, and polyketides), 2**1**  Additional file 1:
Genes (7): ACSBG2, AGPAT5, EPHX1, G6PC3, LIPH, PCYT2, PLA2G4E

Column: 12944_2020_1390_MOESM1_ESM.xlsx-detail-Unnamed_69
Caption: lipid-specific keywords (fatty acyls, glycerolipids, glycerophospholipids, sphingolipids, sterol lipids, prenol lipids, saccharolipids, and polyketides), 2**1**  Additional file 1:
Genes (7): ACOX2, ADIPOQ, AGPS, ERP29, LIPI, PLA2G2F, PLA2G5

Column: 12944_2020_1390_MOESM1_ESM.xlsx-detail-Unnamed_70
Caption: lipid-specific keywords (fatty acyls, glycerolipids, glycerophospholipids, sphingolipids, sterol lipids, prenol lipids, saccharolipids, and polyketides), 2**1**  Additional file 1:
Genes (7): ACOX3, AGT, CD36, ETFDH, ETNPPL, LPCAT1, PLA2G6

Column: 12944_2020_1390_MOESM1_ESM.xlsx-detail-Unnamed_71
Caption: lipid-specific keywords (fatty acyls, glycerolipids, glycerophospholipids, sphingolipids, sterol lipids, prenol lipids, saccharolipids, and polyketides), 2**1**  Additional file 1:
Genes (6): ADIPOQ, AHR, FABP1, LPCAT2, LPIN3, PLD1

Column: 12944_2020_1390_MOESM1_ESM.xlsx-detail-Unnamed_72
Caption: lipid-specific keywords (fatty acyls, glycerolipids, glycerophospholipids, sphingolipids, sterol lipids, prenol lipids, saccharolipids, and polyketides), 2**1**  Additional file 1:
Genes (5): AHRR, FABP2, FADS2, LPCAT3, PLD2

Column: 12944_2020_1390_MOESM1_ESM.xlsx-detail-Unnamed_73
Caption: lipid-specific keywords (fatty acyls, glycerolipids, glycerophospholipids, sphingolipids, sterol lipids, prenol lipids, saccharolipids, and polyketides), 2**1**  Additional file 1:
Genes (6): AKR1B1, CD36, FASN, LPCAT4, MBOAT7, PLPP1

Column: 12944_2020_1390_MOESM1_ESM.xlsx-detail-Unnamed_74
Caption: lipid-specific keywords (fatty acyls, glycerolipids, glycerophospholipids, sphingolipids, sterol lipids, prenol lipids, saccharolipids, and polyketides), 2**1**  Additional file 1:
Genes (5): AKR1B15, FH, LPCAT1, LPGAT1, PLPP2

Column: 12944_2020_1390_MOESM1_ESM.xlsx-detail-Unnamed_75
Caption: lipid-specific keywords (fatty acyls, glycerolipids, glycerophospholipids, sphingolipids, sterol lipids, prenol lipids, saccharolipids, and polyketides), 2**1**  Additional file 1:
Genes (5): AKR1C1, FMO1, LPIN1, PLPP3, PTDSS2

Column: 12944_2020_1390_MOESM1_ESM.xlsx-detail-Unnamed_76
Caption: lipid-specific keywords (fatty acyls, glycerolipids, glycerophospholipids, sphingolipids, sterol lipids, prenol lipids, saccharolipids, and polyketides), 2**1**  Additional file 1:
Genes (5): AKR1C2, G0S2, LPIN2, PLA2G12A, PTDSS1

Column: 12944_2020_1390_MOESM1_ESM.xlsx-detail-Unnamed_77
Caption: lipid-specific keywords (fatty acyls, glycerolipids, glycerophospholipids, sphingolipids, sterol lipids, prenol lipids, saccharolipids, and polyketides), 2**1**  Additional file 1:
Genes (5): AKR1C3, GABARAPL1, LPIN3, PLA2G6, PTDSS2

Column: 12944_2020_1390_MOESM3_ESM.docx-0-Rank_methods_in_cytoHubba
Caption: hub genes were identified by the overlap of the top 10 genes (Additional file **3**)  Additional file 3: Table S1. Hub genes for lipid metabolism-related DEGs ranked in cytoHubba
Genes (11): AKR1C1, AKR1C2, AKR1C3, HSD17B2, HSD17B6, MCC, SRD5A1, SRD5A3, UGT1A10, UGT1A6, UGT1A8

Column: 12944_2020_1390_MOESM3_ESM.docx-0-Rank_methods_in_cytoHubba_1
Caption: hub genes were identified by the overlap of the top 10 genes (Additional file **3**)  Additional file 3: Table S1. Hub genes for lipid metabolism-related DEGs ranked in cytoHubba
Genes (10): APOC1, CERS6, CETP, CYP3A7, FABP5, HSD17B2, PCSK9, SGMS2, SRD5A1, SRD5A3

Column: 12944_2020_1390_MOESM3_ESM.docx-0-Rank_methods_in_cytoHubba_2; 12944_2020_1390_MOESM3_ESM.docx-0-Rank_methods_in_cytoHubba_3
Caption: hub genes were identified by the overlap of the top 10 genes (Additional file **3**)  Additional file 3: Table S1. Hub genes for lipid metabolism-related DEGs ranked in cytoHubba
Genes (10): ALB, CYP2B6, CYP2C9, DGAT1, HPGDS, INS, LPL, PPARG, UGT1A6, UGT1A8

Column: 12944_2020_1390_MOESM3_ESM.docx-0-Rank_methods_in_cytoHubba_4
Caption: hub genes were identified by the overlap of the top 10 genes (Additional file **3**)  Additional file 3: Table S1. Hub genes for lipid metabolism-related DEGs ranked in cytoHubba
Genes (10): ALB, CYP1A1, CYP1A2, CYP2B6, CYP2C9, HPGDS, INS, LPL, UGT1A6, UGT1A8

Column: 12944_2020_1390_MOESM3_ESM.docx-0-Rank_methods_in_cytoHubba_5
Caption: hub genes were identified by the overlap of the top 10 genes (Additional file **3**)  Additional file 3: Table S1. Hub genes for lipid metabolism-related DEGs ranked in cytoHubba
Genes (10): ALB, APOB, CEL, FA2H, G6PC1, HPGDS, INS, LPL, PPARG, SCD5

Column: 12944_2020_1390_MOESM3_ESM.docx-0-Rank_methods_in_cytoHubba_6
Caption: hub genes were identified by the overlap of the top 10 genes (Additional file **3**)  Additional file 3: Table S1. Hub genes for lipid metabolism-related DEGs ranked in cytoHubba
Genes (10): ALB, APOB, CEL, CETP, DGAT1, INS, LPL, PLA2G1B, PON1, PPARG

Column: 12944_2020_1390_MOESM3_ESM.docx-0-Rank_methods_in_cytoHubba_7
Caption: hub genes were identified by the overlap of the top 10 genes (Additional file **3**)  Additional file 3: Table S1. Hub genes for lipid metabolism-related DEGs ranked in cytoHubba
Genes (10): ALB, APOB, CYP2B6, CYP2C9, DGAT1, HPGDS, INS, LPL, PPARG, UGT1A6

Column: 12944_2020_1390_MOESM3_ESM.docx-0-Rank_methods_in_cytoHubba_8
Caption: hub genes were identified by the overlap of the top 10 genes (Additional file **3**)  Additional file 3: Table S1. Hub genes for lipid metabolism-related DEGs ranked in cytoHubba
Genes (10): ALB, APOB, CYP2B6, DGAT1, G6PC1, HPGDS, HSD17B6, INS, LPL, PPARG

Column: 12944_2020_1390_MOESM3_ESM.docx-0-Rank_methods_in_cytoHubba_9
Caption: hub genes were identified by the overlap of the top 10 genes (Additional file **3**)  Additional file 3: Table S1. Hub genes for lipid metabolism-related DEGs ranked in cytoHubba
Genes (10): ALB, APOB, CYP2B6, DGAT1, HPGDS, INS, LPL, PLA2G1B, PPARG, SELENOI

Column: 12944_2020_1390_MOESM3_ESM.docx-0-Rank_methods_in_cytoHubba_10
Caption: hub genes were identified by the overlap of the top 10 genes (Additional file **3**)  Additional file 3: Table S1. Hub genes for lipid metabolism-related DEGs ranked in cytoHubba
Genes (10): ALB, CYP2B6, DGAT1, HPGDS, HSD17B6, INS, LPL, PLA2G1B, PPARG, SELENOI

Column: 12944_2020_1390_MOESM3_ESM.docx-0-Rank_methods_in_cytoHubba_11
Caption: hub genes were identified by the overlap of the top 10 genes (Additional file **3**)  Additional file 3: Table S1. Hub genes for lipid metabolism-related DEGs ranked in cytoHubba
Genes (10): AGMO, APOC1, CETP, CPOX, DECR2, MMP1, ODC1, PRKG2, SGMS2, SOCS3
